Gene lists read by software from the paper's tables and supplementary files (Rummagene). Names were converted to human gene symbols, whatever the organism studied; row order is not kept.

Genes (7): STRA8, DAZL, BOLL, POU5F1, GAPDH, NANOG, PIWIL2
Column: fvets-08-667547.nxml--Gene
Caption: Primers were designed using the PrimerExpress software (Applied Biosystems Incorporated, Foster City, CA, USA) (**Table 1**)  Sequence of primers used for Q-PCR analysisEndogenous genesGAPDHβ- ACTINPluripotency genesOCT4NANOGGerm cell genesFRAGILISDAZLPIWIL2STRA8BOULEc-KIT

Paper: PMC8185135
